Paper: PMC11961898
Source: Rummagene, which extracts columns of genes from supplementary tables. Genes are given as human symbols even where the study used another organism, and not in the table's order.

Column: fmolb-12-1558456.nxml-TABLE_1-Channel_name
Genes (6): TRPC4 TRPC3 TRPC1 MCU RYR1 ORAI1

Column: fmolb-12-1558456.nxml-TABLE_1-Pore_gene
Genes (8): ITPR1 RYR1 CACNA1S ORAI1 PIEZO1 TRPC3 TRPC1 TRPC4

Column: fmolb-12-1558456.nxml-TABLE_1-Pore_protein
Genes (6): TRPC4 TRPC3 TRPC1 RYR1 ITPR1 ORAI1
